Paper: PMC8270593
Source: Rummagene, which extracts columns of genes from supplementary tables. Genes are given as human symbols even where the study used another organism, and not in the table's order.

Column: txd-7-e719.nxml--HGNC_ID
Caption: explored the key differences between NEVKP and SCS in our data set. We identified **1**  Differential expression of genes perturbed in NEVKP with respect to SCS-stored grafts at postoperative day 3SLC5A8UMODETNPPLUBDCDKL2CAMK1DREG3GRNF39RBP4SERPINA3RNU6-20PAKR1C1
Genes (11): AKR1C1 CAMK1D CDKL2 ETNPPL RBP4 REG3G RNF39 SERPINA3 SLC5A8 UBD UMOD
